Paper: PMC9928571
Gene lists read by software from the paper's tables and supplementary files (Rummagene). Names were converted to human gene symbols, whatever the organism studied; row order is not kept.

Column: main.nxml--Criteria; main.nxml--Rank_of_Criteria
Caption: (a). The key stakeholders' opinions regarding the projects in each criterion are presented in **Table C.1**  The key stakeholders' opinions associated with the projects in the criteriaP21C2C3C4C5C62
Genes (5): C4A, C6, C2, C5, C3
